Source: Rummagene, which extracts columns of genes from supplementary tables. Genes are given as human symbols even where the study used another organism, and not in the table's order.

Genes (1403): A2M, ABCA1, ABCA8, ABCC6, ABCG2, ABCG5, ABCG8, ABL2, ACADSB, ACAN, ACAP1, ACSL1, ACSM1, ACSS1, ACTA2, ACTB, ACTG2, ACTN1, ACVR2A, ACVR2B, ACVRL1, ADAM12, ADAM19, ADAM22, ADAM23, ADAM9, ADAMDEC1, ADAMTS19, ADAMTS2, ADAMTS5, ADAMTS8, ADAMTSL1, ADAMTSL2, ADCYAP1R1, ADGB, ADGRB3, ADGRE1, ADGRE2, ADGRF5, ADGRL4, ADIPOQ, ADRA1A, ADTRP, AFAP1, AFTPH, AGR2, AGTR1, AICDA, AIM2, AK5, AK9, AKAP19, ALB, ALDH1A1, ALDH1A3, ALDH9A1, ALKAL1, ALOX5, ALPK2, AMACR, AMPD3, ANGPT1, ANGPTL1, ANGPTL5, ANK2, ANK3, ANKEF1, ANKK1, ANKRD22, ANKRD35, ANKRD42, ANKRD45, ANKRD50, ANKRD55, ANKZF1, ANO4, ANO7, ANOS1, ANTXR1, ANXA5, AOAH, AOPEP, AP1S2, APBB2, APH1B, APOBR, AQP6, AQP9, ARHGAP15, ARHGAP24, ARHGAP25, ARHGAP28, ARHGAP31, ARHGAP32, ARHGAP45, ARHGAP6, ARHGEF1, ARHGEF4, ARID5A, ARMC2, ARMC3, ARNT, ARRDC4, ARRDC5, ARSB, ARSD, ART4, ART5, ASPA, ASRGL1, ASTN2, ATF5, ATP10D, ATP1B2, ATP2B3, ATP2C1, ATP6V1B2, ATRNL1, ATXN7L1, AXL, B3GNT5, BARX2, BBS5, BCAP29, BCAS1, BCHE, BCKDK, BCL11B, BCL2, BCL2L14, BCL7A, BEND6, BEST1, BGN, BICC1, BLTP3B, BMP5, BNC1, BNC2, BPIFA2, BTBD16, BTG4, BTK, C11orf16, C11orf65, C11orf87, C1QTNF3, C1QTNF7, C1S, C1orf115, C1orf141, C22orf23, C2orf15, C3AR1, C4BPA, C4orf46, C5orf46, C6, C7, CA12, CA5B, CAB39L, CACHD1, CACNA2D1, CACNA2D2, CADM2, CADPS, CALB2, CALCRL, CALD1, CALHM5, CAMK1D, CAMK1G, CAMK2D, CAMK4, CAPN11, CAPSL, CASR, CATIP, CATSPER1, CATSPERD, CCDC13, CCDC146, CCDC148, CCDC170, CCDC180, CCDC191, CCDC39, CCDC80, CCDC88A, CCL15, CCL22, CCL5, CCL8, CCM2, CCN4, CCR1, CCR2, CCR5, CCR7, CCR8, CD163, CD180, CD1A, CD200, CD226, CD244, CD274, CD28, CD300LB, CD300LF, CD36, CD4, CD46, CD48, CD69, CD80, CD84, CD93, CD96, CDH13, CDH3, CDHR1, CDHR3, CDK14, CDR2, CDX1, CEACAM5, CENPC, CEP126, CEP19, CERT1, CETN2, CFAP100, CFAP161, CFAP206, CFAP210, CFAP221, CFAP251, CFAP263, CFAP43, CFAP45, CFAP47, CFAP57, CFAP58, CFAP61, CFAP65, CFAP69, CFAP74, CFAP91, CFAP92, CHCHD6, CHI3L2, CHID1, CHN1, CHN2, CHODL, CHRDL1, CHST11, CHSY3, CIMAP3, CIPC, CISD2, CLCN5, CLEC12B, CLEC2B, CLEC2D, CLEC7A, CLIC2, CLIC4, CLIC5, CLMP, CLOCK, CLXN, CNGA4, CNN1, CNN3, CNR1, CNTN1, CNTN4, CNTNAP2, COG2, COL10A1, COL12A1, COL1A2, COL2A1, COL3A1, COL4A1, COL5A1, COL6A3, COL6A5, COL6A6, COL8A1, COL8A2, COLEC12, COQ6, CORIN, CORO1C, CPA3, CPE, CPED1, CREM, CRISPLD2, CRMP1, CSF1R, CSF2RB, CSGALNACT2, CSMD2, CSRNP3, CST1, CST2, CTHRC1, CTLA4, CTSC, CTSK, CTSO, CTSS, CUL5, CXCL12, CXCL13, CXCL14, CXCR3, CYB5D1, CYBB, CYP19A1, CYP1B1, CYP26B1, CYP4X1, CYSLTR1, CYTIP, CYTL1, DAB1, DAB2, DAZL, DCAF12L1, DCHS2, DCLK2, DCLK3, DDR2, DENND5A, DENND5B, DENND6B, DEPDC7, DEPTOR, DERL3, DEUP1, DGKI, DHH, DIO2, DIPK1A, DIS3L, DIS3L2, DLC1, DLK1, DMD, DNAAF1, DNAAF4, DNAAF6, DNAAF8, DNAH10, DNAH11, DNAH12, DNAH14, DNAH2, DNAH3, DNAH5, DNAH6, DNAH7, DNAH9, DNAI1, DNAI3, DNAI7, DNAJB13, DNAJB4, DNAJC5B, DNAL1, DNALI1, DNM2, DNMBP, DOCK10, DOCK11, DOCK2, DOCK4, DOCK8, DPP10, DPYD, DPYSL5, DRC1, DRC2, DRC3, DRC7, DRC9, DRP2, DSCAM, DSCAML1, DSE, DTX1, DUOX1, DUSP19, DYDC2, DYSF, EBNA1BP2, ECE1, ECE2, EDAR, EDN3, EDNRA, EFCAB7, EFEMP1, EFHB, EFHC1, EGR2, EHD4, EIF1AX, EIF2S3, EIF5, ELAPOR1, ELAPOR2, ELK1, ELL2, ELOC, ELOVL2, EMB, EMCN, EN1, ENDOV, ENKUR, ENO4, ENPEP, ENPP1, ENPP6, ENTPD1, EOGT, EOMES, EPB41L2, EPB41L3, EPHA3, EPHA4, EPHA5, EPHB2, EPPIN, EPSTI1, EREG, ERICH3, ERMN, ESR2, ETS1, EVC, EVI2A, EVI2B, EXO1, EXOC1, F2RL2, F5, FABP2, FAM124B, FAM149A, FAM162B, FAM163A, FAM169A, FAM180A, FAM185A, FAM20C, FAM216B, FAM47E, FAM81A, FAM81B, FAM9C, FAS, FASLG, FAT1, FBLN1, FBLN7, FBN1, FBXO32, FBXO36, FBXO5, FCGR1A, FCGR2A, FCGR2C, FCGR3A, FCGR3B, FCN2, FCRL2, FCRL3, FCRL5, FCRLA, FER, FERMT1, FGF10, FGF17, FGF19, FGF5, FGF7, FGF9, FGL2, FHOD3, FKBP14, FKBP15, FLI1, FLNA, FLT1, FLT3LG, FMN1, FMNL1, FMO1, FMO2, FN1, FNIP2, FOLR1, FOXL2NB, FOXN3, FOXO1, FPR2, FRMD6, FRMPD2, FRRS1L, FSTL3, FUT7, FXYD3, FYB1, FYN, GAB1, GAB3, GABRB2, GABRG1, GALNT12, GALNT15, GALNTL6, GAS7, GASK1A, GASK1B, GATA4, GATM, GBA3, GBP1, GBP2, GCFC2, GDAP1, GDF6, GDI2, GDNF, GEM, GFI1, GFOD1, GFPT2, GFRA1, GIMAP1, GIMAP4, GIMAP7, GIPC3, GIT2, GJA1, GJA5, GJB2, GJB4, GLI1, GLIS3, GLP1R, GLRA2, GLS, GMEB1, GMNC, GNA13, GNA14, GNA15, GNB4, GNG2, GNGT2, GNLY, GOLM1, GOLPH3, GPD1, GPD1L, GPM6A, GPR176, GPR183, GPR39, GPR4, GPR68, GPR83, GPR88, GPRASP2, GPRIN3, GPX3, GRAP2, GREB1, GREM1, GRID1, GRIN3A, GRIP2, GSC, GSTA3, GSTA4, GSTM5, GTPBP1, GUCY1A1, GUCY1B1, HACD1, HAPLN1, HAS1, HAS2, HBEGF, HCK, HEG1, HERC3, HES1, HHLA2, HIPK1, HIVEP3, HK3, HLA-DQA1, HLF, HMGB2, HMGCR, HMGCS2, HNF1B, HNRNPF, HOMER2, HOOK1, HOXA11, HPS5, HPSE, HS3ST3A1, HS3ST3B1, HS6ST1, HS6ST2, HSPB7, HTR1F, HTR2B, HTR7, HYDIN, ICA1L, ICAM1, ID4, IFT22, IFT38, IFT54, IFT56, IFT57, IFT88, IGF1, IGFBP6, IGSF22, IGSF5, IKZF1, IKZF3, IL10, IL15, IL16, IL17B, IL19, IL1RN, IL2, IL21R, IL24, IL2RA, IL2RB, IL2RG, IL33R, IL3RA, IL4R, IL5RA, IL7R, ILK, INHBA, INPP4B, INPP5F, INSR, INSYN2A, IQCH, IQUB, IRAK3, IRF4, ITGA1, ITGA4, ITGA7, ITGA9, ITGAL, ITGAM, ITGAX, ITGB1, ITGB2, ITGB5, ITIH2, ITK, JAM2, JAML, JCHAIN, JOSD1, JPH4, JSRP1, KANK4, KATNB1, KAZALD1, KCNA1, KCNAB1, KCNC4, KCNE1, KCNH6, KCNH8, KCNIP1, KCNK2, KCNMB1, KCNN3, KCNQ5, KCTD6, KERA, KIAA0930, KIAA1217, KIAA1549, KIAA1755, KIF26B, KIF5C, KIF6, KIF9, KITLG, KLF6, KLF9, KLHDC8A, KLHL13, KLHL4, KLHL41, KLRC4, KLRD1, KMO, KNCN, KNDC1, KRIT1, KRT32, KYNU, LACC1, LAD1, LAIR1, LAMA1, LAMA4, LAMC3, LAMP5, LANCL2, LAX1, LCA5L, LCK, LDHAL6A, LEPR, LGALSL, LGR5, LHCGR, LHFPL2, LILRB2, LIMA1, LIN54, LIN7A, LIPN, LMO3, LONRF2, LOX, LPAR3, LPL, LRP1, LRP12, LRRC15, LRRC27, LRRC34, LRRC3B, LRRC46, LRRC52, LRRC7, LRRC8C, LRRD1, LRRFIP1, LRRFIP2, LRRN4, LRRTM3, LSAMP, LTB4R, LTBP1, LUM, LUZP1, LY9, LYVE1, LYZ, LZTFL1, M1AP, MAK, MALT1, MAN1A1, MANEAL, MANSC1, MAOB, MAP3K19, MAP3K7CL, MAP4K4, MAP6, MAP7D3, MARCKS, MATCAP2, MATN3, MBNL1, MC2R, MCF2, MCF2L2, MCIDAS, MCTP1, MDGA2, MDH1B, MDM2, MECP2, MEDAG, MEGF10, MEIS3, MFAP4, MGARP, MGAT4A, MGAT5B, MICAL1, MICAL2, MILR1, MIMS2, MIPEP, MITF, MLC1, MLKL, MMD2, MMEL1, MMP1, MMP12, MMP13, MMP19, MMP2, MMP3, MN1, MNS1, MPP1, MRAP2, MROH2B, MS4A1, MS4A6A, MS4A7, MSI2, MSR1, MSRB3, MSX2, MT1M, MTCL3, MTMR3, MTTP, MTUS1, MTUS2, MUC12, MUC4, MXRA5, MXRA8, MYCBPAP, MYH1, MYH13, MYH2, MYH4, MYH8, MYH9, MYLK, MYLK3, MYNN, MYO18A, MYO1B, MYO1F, MYO5A, MYOCD, NAAA, NALCN, NAT1, NCALD, NCAM2, NCAPG, NCF1, NCKAP1L, NCKAP5, NDNF, NDST4, NECAP2, NEDD4, NEFH, NEIL1, NEIL3, NEK10, NEK4, NEK5, NETO1, NEXN, NFAM1, NFIA, NHLRC4, NIBAN1, NKD2, NKX2-3, NLRC4, NLRP3, NME5, NME9, NOCT, NOS1, NOVA2, NOX4, NOXRED1, NPHP1, NPL, NPNT, NPR3, NPY1R, NR1H4, NR1I2, NR2F2, NR3C1, NR4A3, NRG1, NRG2, NRIP1, NRP2, NSG1, NSMF, NTM, NTNG2, NUAK1, NUDT15, NWD1, NXPH2, OBSL1, ODAD1, OPCML, OSCAR, OSTM1, OTULINL, P2RY10, P3H1, P3H2, PABPC5, PACRG, PACSIN1, PALLD, PAMR1, PAPPA, PAQR5, PAQR8, PARP15, PARVG, PAX5, PCDH17, PCDH7, PCDH9, PCDHGA12, PCP4L1, PCSK5, PCSK6, PCYT1B, PDCD1LG2, PDCD4, PDE1A, PDE1C, PDE3B, PDE4D, PDE4DIP, PDGFD, PDPN, PECAM1, PEF1, PEG3, PER2, PET117, PGAP4, PGBD5, PGCKA1, PGM5, PGR, PHF21B, PHLDA1, PHLDB1, PHLDB2, PHOSPHO2, PHTF2, PI15, PID1, PIEZO2, PIGG, PIK3CG, PIK3R1, PIK3R5, PIK3R6, PITX2, PKD2, PKHD1L1, PKP2, PLA2G4E, PLAU, PLEK, PLEKHH1, PLK3, PLOD2, PLS3, PLVAP, PLXDC1, PLXDC2, POSTN, PPIL6, PPM1F, PPP1R12A, PPP1R13B, PPP1R42, PPP3CC, PRDM1, PRDM8, PRKACB, PRKAR2B, PRKCA, PRKCB, PRKD1, PRMT2, PRMT7, PROK2, PROM1, PROX1, PRR15, PRRG1, PRRX1, PRSS35, PRXL2C, PSD, PSTPIP1, PSTPIP2, PTAFR, PTCH2, PTCRA, PTGDR, PTGDR2, PTGER3, PTGER4, PTGFR, PTGIS, PTPN6, PTPRB, PTPRD, PTPRN, PTPRO, PTPRR, PVR, PXDNL, PXK, PYHIN1, QKI, RAB11A, RAB27A, RAB31, RAB32, RABGAP1L, RAI14, RAP1GDS1, RAPGEF4, RASGRF1, RASSF6, RAVER2, RBFOX2, RBM20, RCAN2, RCSD1, RECQL, REEP1, RELL1, RELT, RFLNA, RFTN2, RFX4, RFX8, RGS17, RGS18, RGS22, RGS7, RGS7BP, RIBC1, RIC1, RIC3, RIMS1, RIOX2, RNASE2, RND2, RNF14, RNF141, RNF146, RNF157, RNF19B, ROBO2, ROPN1L, ROR1, ROR2, RORB, RPGR, RPL15, RPL18A, RPL32, RPP14, RSPH1, RSPH4A, RSPO3, RSU1, RTL3, RTN1, RUNDC1, RUNX1, RUNX1T1, RUNX2, SACM1L, SAG, SAMD15, SAMD3, SAMD5, SAP30, SAXO4, SAXO6, SBNO2, SCG2, SCIMP, SCLT1, SCML4, SCN7A, SCUBE3, SDC3, SDK2, SDS, SEC14L5, SEC24D, SEC31A, SELE, SELL, SELPLG, SEMA4A, SEMA5A, SEMA6B, SERPINB2, SERPINB4, SERPINB7, SERPINF1, SETD7, SFMBT2, SFRP2, SGIP1, SGK1, SGMS2, SGSM1, SGTB, SH2B3, SH2D1A, SH2D1B, SH3PXD2A, SH3PXD2B, SH3RF2, SIGLEC9, SIRPB2, SIRPG, SLAMF1, SLAMF6, SLAMF7, SLC12A8, SLC16A14, SLC16A7, SLC1A7, SLC20A1, SLC22A3, SLC23A2, SLC2A3, SLC35D3, SLC37A2, SLC39A14, SLC5A8, SLC6A1, SLC6A17, SLC7A2, SLC7A7, SLC8A3, SLC9A5, SLF2, SLIT1, SLIT2, SLIT3, SLITRK3, SLITRK4, SLX4, SMAD1, SMTN, SNCA, SNTN, SNX10, SOBP, SORBS2, SORL1, SOX13, SOX17, SP140, SPA17, SPAG17, SPARC, SPATA13, SPATA18, SPATA4, SPATA6, SPATA7, SPECC1, SPEF2, SPHKAP, SPN, SPOCK1, SPP1, SREBF1, SRGAP2, SRGAP3, SRGN, ST6GALNAC1, ST7L, ST8SIA1, ST8SIA4, STAR, STAT4, STEAP4, STK33, STOM, STOML3, STX11, STX12, STXBP5, STXBP5L, SULF1, SUPT3H, SV2B, SVIL, SYN1, SYNE1, SYNE2, SYNE3, SYNPO, SYNPO2, SYNPO2L, SYPL1, SYT14, SYT7, SYTL2, TAB2, TACC2, TAGAP, TARP, TASL, TAT, TBC1D23, TBX3, TBX5, TBXAS1, TCF19, TCF21, TCF23, TCF4, TCL1A, TCP11L1, TEK, TEKT1, TEKT3, TESPA1, TET2, TFEC, TFPI, TGFA, TGFB3, TGFBI, THBS1, THBS2, TICAM2, TIFAB, TIGD4, TIGIT, TIMD4, TIMP3, TIMP4, TJP2, TLL1, TLR2, TLR6, TLR7, TLR8, TMEM119, TMEM156, TMEM179, TMEM200A, TMEM215, TMEM232, TMOD2, TMPRSS2, TNFAIP8L2-SCNM1, TNFRSF19, TNFRSF8, TNFRSF9, TNFSF12, TNFSF4, TNFSF8, TNIP3, TOGARAM1, TOM1, TPM1, TPPP, TRAF2, TRARG1, TRAT1, TRHDE, TRIM45, TRIM47, TRIM55, TRPC3, TRPC6, TRPV2, TSHZ1, TSHZ3, TSPAN5, TTC12, TTC21A, TTLL2, TTLL4, TTLL9, TXLNA, UACA, UBXN10, UBXN8, UCMA, UGP2, UMODL1, UNC50, UNC79, UNC80, UROC1, USP2, USP38, VASH2, VAT1L, VCAM1, VCAN, VDR, VGLL3, VGLL4, VIPR2, VIT, VLDLR, VPS54, VSTM4, VWA3A, VWA3B, WASF3, WDFY4, WDR38, WDR77, WIPF3, WNT5A, WNT8B, WRNIP1, WSB2, XCR1, XG, XIRP1, XPNPEP2, XYLT1, YAP1, YTHDF2, ZBBX, ZC3H12D, ZC4H2, ZCCHC12, ZCCHC18, ZCCHC24, ZEB2, ZFHX4, ZIM2, ZKSCAN2, ZNF20, ZNF253, ZNF266, ZNF273, ZNF331, ZNF334, ZNF33B, ZNF365, ZNF385A, ZNF385B, ZNF385D, ZNF391, ZNF396, ZNF423, ZNF429, ZNF433, ZNF438, ZNF440, ZNF506, ZNF516, ZNF521, ZNF536, ZNF561, ZNF681, ZNF692, ZNF708, ZNF804A, ZPLD1, ZSCAN20, ZSCAN25
Column: oncotarget-07-25930-s003.xls-514-mRNA_HUGO_symbol
Caption: length reconstructed transcripts. For the 293 tumor samples with both mRNA-seq and miRNA-seq data (**Table S2**)

Genes (372): ABI3BP, ACOT8, ACTR3C, ADAMTS3, ADAMTS9, ADD3, ADH1B, AFDN, AFG1L, AKAP12, AKAP13, AMOTL1, AMOTL2, ANAPC1, ANGPTL2, ANXA7, AP1S3, ARHGAP31, ARHGAP6, ARHGEF25, ARHGEF3, ARHGEF6, ARHGEF9, ASPN, ATL1, ATXN7L1, AVL9, BCHE, BCL2L11, BDNF, BICC1, BICD2, BNC2, BORCS5, BTF3L4, CALD1, CALU, CAMK2A, CAPN7, CASZ1, CAV1, CCDC80, CCNB3, CDH11, CDH26, CEP57L1, CHST11, CHSY3, CLDN18, CLMP, CNOT11, CNOT4, COBL, COL15A1, COL4A1, COL5A2, COLEC12, COMMD6, COPZ2, CPT2, CRB2, CREB1, CSF2RA, CSGALNACT2, CTSO, CYP7B1, DAB2, DACT1, DAP3, DCAF17, DDAH1, DDI2, DDR2, DDX1, DDX47, DELE1, DFFA, DIXDC1, DNAJC16, DSEL, DUS4L, E2F6, EGR1, EHBP1, ELL2, EMB, EMCN, ERG, ERGIC3, ETS1, EXD2, EXOG, FAM167B, FAM219A, FAM76A, FAS, FAT4, FBXL5, FBXO42, FERMT2, FEZ2, FGF2, FGF7, FHL1, FILIP1L, FLI1, FLNA, FLT1, FLT4, FN1, FNIP1, FNTA, FRK, FRMD6, GALNT15, GCC2, GDF6, GEM, GIT2, GLIPR2, GMCL1, GNB4, GNG2, GOLPH3L, GPBP1L1, GPN2, GPRASP2, GPX8, HAL, HAS2, HDAC1, HEG1, HLX, HNF1B, HOOK1, HSPA12A, HUS1, IGSF10, IL10RA, IMMT, INHBA, IRAG1, IRF4, ITGA1, JAM3, JCAD, KATNA1, KCNMB1, KCNMB4, KCNQ5, KCNT2, KCTD15, KDM1A, KDM5A, KIF13A, KIF1B, KLRF1, KRT222, L3HYPDH, LAMB1, LAYN, LCLAT1, LCP1, LHFPL6, LILRB2, LIMA1, LMLN, LOX, LPAR1, LRP1, LRRC8B, LRRFIP2, LSM5, LY96, MAMDC2, MAP1B, MAP3K3, MAP3K4, MAP7, MARK3, MARVELD1, MBNL2, MDM4, MED23, METTL25, MGP, MMP19, MPRIP, MREG, MRPS35, MSN, MTMR11, MTUS1, MXRA5, MYCT1, MYLK, MYOF, NAALADL2, NABP2, NALCN, NCOR2, NCS1, NDC1, NDUFA9, NEDD4, NEMP1, NEXN, NFASC, NFIC, NMNAT1, NOVA2, NR4A2, NRG1, NRP1, NT5DC1, NUMB, OGN, OLFML1, OLFML2A, OLFML3, OPA1, ORC2, ORC4, OSBPL6, OSBPL8, OXR1, PAIP1, PALM2AKAP2, PAPPA, PARM1, PCDH12, PCDH9, PDCD10, PDE10A, PDE4B, PELO, PEX1, PGAM5, PI4KB, PKD2, PKP4, PLA2G5, PLCB1, PLPP1, PLS3, PLSCR4, PLXNC1, PMP22, POLR3C, POTEM, POU6F1, PPM1F, PPP1R18, PPP1R8, PPP1R9B, PRKG1, PROS1, PRR15L, PRRG3, PRRG4, PTGFR, PTPRD, PUM1, QKI, RAB9B, RAC1, RADX, RAI14, RANBP6, RASEF, RASSF6, RCAN3, RECK, RELCH, REPS1, RGPD4, RHBDD1, RHCE, RHOJ, RIOX2, RNF38, RORB, RPL22L1, RSPH3, RTN4, RUNX1T1, RUSC2, SBF1, SCD, SEC23A, SEC24B, SEC31A, SEMA5A, SERAC1, SERPINH1, SETDB1, SFMBT2, SGPP2, SH3PXD2A, SHC1, SHE, SHPRH, SLC22A9, SLC2A3, SLC30A6, SLC35B4, SLC35E2B, SLC67A2, SLC6A1, SNAI2, SNX18, SORBS2, SPAG9, SPRTN, SRF, SRPX, STARD8, STX2, SULF1, SUPT5H, SYDE1, SYNE1, SYNE3, SYNRG, SYT1, TACC1, TBC1D30, TCF4, TDRD5, THRB, THUMPD3, TIMP2, TLN1, TM7SF3, TRAF3IP2, TRIM6, TRPC3, TSLIG2, TTC27, TTC39C, UBAP2L, UBN2, UNC5B, USP24, VAMP3, VASH1, VGLL3, VPS13D, WBP1L, WDR12, WIPF1, WIPI2, XDH, ZC4H2, ZCCHC24, ZDHHC13, ZEB1, ZEB2, ZFAND5, ZFHX4, ZFP14, ZFPM2, ZNF215, ZNF268, ZNF385D, ZNF521, ZNF674, ZNF691, ZNF708, ZNF737, ZNRF2, ZRANB3
Column: oncotarget-07-25930-s003.xls-200-mRNA_HUGO_symbol
Caption: length reconstructed transcripts. For the 293 tumor samples with both mRNA-seq and miRNA-seq data (**Table S2**)

Genes (322): ABCA6, ABCG8, ADAM23, ADAMTS10, ADAMTS12, ADAMTS16, ADAMTS2, ADAMTS5, ADGRD1, AEBP1, AFF1, AFTPH, AGTR1, AHCYL1, ALDH1A1, ALDH1A3, ALPK2, ANGPTL1, ANKRD29, ANKRD40, ANTXR1, ANTXR2, APOD, APOL4, ARFGAP3, ARHGAP24, ARHGAP28, ARRB1, ATP1A1, BANF1, BBS1, BCL6B, BEND6, BMPER, C1QTNF7, C2orf15, C3orf70, CACNA1F, CACNA1G, CALCRL, CALD1, CALHM5, CALU, CAVIN2, CCDC180, CCDC80, CCDC81, CD34, CD36, CD58, CDC25A, CDC42BPG, CLEC6A, CMKLR2, CNEP1R1, CNRIP1, COL14A1, COL15A1, COL6A3, COL8A1, COPS7A, CORO1C, CPD, CPED1, CSTPP1, CTHRC1, CTSG, CXCL12, CXCL14, CYP1B1, DCHS1, DCLK1, DCN, DDAH1, DGLUCY, DIPK2B, DKK2, DKK3, DNAH10, DOK6, DPY19L1, DPYSL3, DSE, DST, DUSP3, EGFL7, ELL2, EMCN, ENAH, ENC1, ENPP1, ENTPD7, ERG, ERLEC1, ERO1B, ERP29, EXPH5, EXTL1, FAP, FAS, FAT4, FBLN1, FBN1, FBXL7, FEZ1, FKBP14, FKBP7, FLRT2, FN1, FNDC1, FNIP1, FNIP2, FRMD6, FTL, G2E3, GALNT15, GEM, GNA14, GNG2, GOLIM4, GPR176, GPR88, GRIK2, GRIN2D, GRK5, HAS2, HEG1, HEPH, HMCN1, HNRNPK, HOMEZ, HOPX, HOXC8, HPS5, HSPA13, HTR2A, HTRA3, HYCC1, IFNLR1, IGDCC4, INHBA, INSL5, ISLR2, ITGA1, ITGA11, ITGA8, ITM2A, ITSN1, JAM3, KANK2, KCTD20, KIF26B, KLHL4, LAMA4, LAT2, LATS2, LDB3, LDHA, LEAP2, LEP, LHFPL6, LIMA1, LIMS1, LIN7A, LIX1L, LONRF2, LOX, LOXL1, LPXN, LRFN5, LRRC15, LTBP1, LUM, MAP1LC3B, MAP3K3, MAP4K4, MAPRE2, MATR3, MAX, MCTP2, MEOX2, MGARP, MIS18A, MLX, MMRN1, MN1, MOSPD2, MPL, MRAS, MSN, MSRB3, MTUS1, NADK, NDNF, NEDD4, NEK5, NEXN, NKAIN1, NUFIP2, OGN, OLFML1, OLFML3, OMD, OR51E1, P2RY14, PABPC5, PARD3, PCDHGC3, PCOLCE2, PDE10A, PDGFD, PDGFRA, PDGFRB, PHLDB1, PIEZO2, PIGA, PLCB2, PLEKHA5, PLXDC1, PLXND1, PMEPA1, POFUT4, POGLUT2, POSTN, PPIL3, PPIP5K1, PPM1F, PPP3CB, PRDM10, PRICKLE2, PRKACB, PRKD1, PRRT3, PSD3, PTGER3, PTGIS, PTHLH, PTPRD, QKI, RAB31, RAB3C, RAB3IP, RAD1, RASA1, RBMS3, RCAN2, REC8, RECQL, RERGL, RFLNA, RGS17, RGS5, RHOBTB3, RNFT1, RTN4, RUNX1, S1PR1, SAMTOR, SBDS, SCG2, SCN7A, SDC2, SEC23A, SEC31A, SFRP2, SGCD, SGTB, SHE, SLC16A7, SLC1A7, SLC35B4, SLC43A1, SLC6A17, SNED1, SNRPB2, SNTN, SNX33, SOFU1, SPINT1, SRPX2, SSC5D, STAT5A, STX2, SULF2, SURF4, SYNC, TCEAL2, TCF4, TCP11L1, TERF1, TFDP2, TGFBR1, TGFBR2, THBS1, TIE1, TIMP1, TKFC, TLL1, TLR6, TMEM150C, TMEM26, TNC, TRA2B, TSHZ3, TTBK2, TWIST2, TXNDC15, UNC5C, VCAN, VGLL3, VLDLR, VSTM4, VTN, WIPF1, YAF2, ZCCHC24, ZEB1, ZFHX4, ZMAT3, ZNF385D, ZNF469, ZNF621
Column: oncotarget-07-25930-s003.xls-141-mRNA_HUGO_symbol; oncotarget-07-25930-s003.xls-429-mRNA_HUGO_symbol
Caption: length reconstructed transcripts. For the 293 tumor samples with both mRNA-seq and miRNA-seq data (**Table S2**)

Paper: PMC5041955 (part 3 of 4)
